Paper: PMC4000953
Source: Rummagene, which extracts columns of genes from supplementary tables. Genes are given as human symbols even where the study used another organism, and not in the table's order.

Column: 305239.f2.xls-6hrs_FC_3-Unnamed_4
Caption: Click here for additional data file
Genes (389): ABCD3 ABLIM2 ACSF2 ACSL1 ACSS1 ACTA2 ACTC1 ADAM19 ADAM21 ADAP2 ADGRL2 ADHFE1 ADM ADRA2C AKAP12 AKR1C1 AKR1C3 ALDH1A3 ALDH6A1 ALPP AMIGO2 AMT ANO4 ANTXR2 ANXA10 ANXA11 ANXA8L1 AOPEP APOLD1 AQP1 ARAP2 ARHGAP22 ARHGDIB ARHGEF16 ARL4C ARSG ARVCF ATG16L2 ATP6V0A4 ATP8B3 AXIN2 B3GALT4 BACE2 BDKRB2 BEX1 C17orf100 C1QTNF6 C1orf226 C4BPB C5orf46 C6orf141 CA12 CA8 CACNA1G CAMTA1 CAPS CARD14 CARD6 CBX7 CD248 CD83 CDCP1 CDH6 CDKN2B CEMIP CFH CFHR3 CGA CHRNA7 CHST11 CHST6 CHST8 CIMAP1C CITED4 CLDN1 CLEC3B CLGN CMTM7 CNTNAP3 CNTNAP3B COL15A1 COL18A1 COL8A1 COL8A2 COX6B2 COXFA4L3 CPAMD8 CPT1C CRB1 CREM CRISPLD2 CSPG4 CTNNBIP1 CYFIP2 DAND5 DCBLD1 DEPTOR DHDH DIO2 DIPK1A DIRAS1 DKK1 DLX2 DLX4 DMBT1 DNAJA4 DNAJC18 DOCK11 DPYD DPYSL3 EDN2 EML1 EMP1 EN1 ENC1 ENTREP1 EPHA4 ERBB4 F10 FA2H FAM111A FAM117A FAM43B FAP FBXO2 FBXO32 FGF12 FGF2 FGFBP1 FGFR2 FGFR3 FHIT FHL1 FNDC1 FNDC3B FOLR1 FRMD5 FRY FRZB FUT1 FYN FZD10 GAGE7 GAREM1 GARIN5A GATA6 GBP1 GDF15 GLIPR1 GP1BB GPR150 GPR183 GPRC5A GPRIN2 GREM2 GXYLT2 GYG2 HEG1 HMOX1 HOGA1 HOOK1 HOXD4 HOXD8 HS3ST3B1 HSD11B1L HSPA1A HTR1D ICAM2 ID1 ID2 IDH2 IGF1R IGIP IL18 IL1R1 IL1RAP IL7R INA INPP4B INSL4 ISYNA1 ITGA11 JAG1 KANK4 KCNE4 KCNIP3 KCNJ2 KCNMB4 KCNQ1 KIAA0825 KIAA1958 KIRREL3 KLHL1 KLHL22 KLHL24 KLRC1 KLRC2 KLRC3 KLRC4 KREMEN1 KREMEN2 KRT7 KRT80 L3MBTL1 LAMA3 LAMB3 LBH LETM2 LGSN LHFPL6 LHX9 LINGO2 LKAAEAR1 LPAR1 LRMDA LUM LURAP1L LXN LYPD1 LYRM9 MAOB MAPK4 MAPT MBP MCF2L MFAP3L MFAP5 MGAT5B MGMT MGP MICAL2 MNX1 MRGPRF MUC16 MYLK MYO1B MYO5B NDNF NFATC1 NKD2 NOS1AP NOTCH4 NPTX1 NR2F1 NRG1 NUP98 OLFM1 OSBPL3 OSBPL6 OSMR P2RY6 PABIR3 PAOX PARD3B PBDC1 PCDHA11 PCSK4 PCYOX1L PDE1A PDE2A PDE7B PDK4 PERM1 PGPEP1 PIGZ PLAG1 PLBD1 PLEKHH1 PLEKHH2 PLPPR3 PNMA2 POPDC1 POPDC3 POSTN PPARA PPARG PPDPFL PPP1R3E PROS1 PRR16 PRRT2 PRSS16 PTGES PTGS2 PTHLH PXYLP1 PYCARD RABGAP1L RAMP1 RAP1GAP RBM24 RBP1 RBP7 REEP2 RGCC RGL3 RGS11 RGS2 RGS9BP RHOV RIMBP3 RNF125 RNF157 ROR1 RSPH1 RSPO3 RTN4RL2 SAMD13 SC5D SCAMP5 SCG2 SCG5 SEC31B SERPINB5 SERPINE1 SERPINI1 SGIP1 SH3PXD2A SHOX2 SLC16A12 SLC16A6 SLC1A1 SLC22A23 SLC25A42 SLC2A14 SLC2A3 SLC2A5 SLC30A1 SLC37A1 SLC43A1 SLC4A3 SORBS2 SPINK5 SPINK6 SPOCD1 STK17A STK38L STMN3 STOX1 SV2B SVEP1 TAFA2 TBX1 TBX15 TEKT2 TENM2 THBS1 THEMIS2 TIMP3 TIMP4 TLE2 TLR4 TM7SF2 TMEM121 TMEM158 TMEM190 TMEM8B TMPRSS3 TNFRSF10C TNFRSF12A TNFRSF25 TNIP3 TNNT1 TNS4 TOX TP53I3 TPPP3 TSHZ2 TSPOAP1 TUBB2B TUFT1 USH1C VAMP8 VIPR2 WHAMM WIPI1 WNT10A WNT6 WNT7B XK YPEL3 ZC3H6 ZC4H2 ZCCHC7 ZFP90 ZNF395 ZNF396 ZNF397 ZNF862

Column: 305239.f2.xls-24hrs_FC_3-Unnamed_4
Caption: Click here for additional data file
Genes (268): ABCC3 ACSL1 ACSS1 ACTA2 ACTC1 ADAM19 ADAP2 ADGRL2 ADHFE1 ADRA2C AGBL1 AKR1B10 AKR1C1 AKR1C3 ALDH1A3 ALPK1 ALPP AMIGO2 AMY1C ANK3 ANKFN1 ANO4 ANTXR2 ANXA10 ANXA8L1 AQP1 ARAP2 ARHGAP22 ARHGDIB ARHGEF16 ARHGEF37 ATP2A3 ATP6V0A4 AXIN2 BACE2 BCL6 BDKRB2 BEX1 BHLHE40 C1orf226 C4BPB C5orf46 C6orf141 CA12 CA8 CACNA2D3 CAMK4 CARD6 CCL2 CCNB2 CD83 CDA CDC42EP3 CDH6 CDKN2B CELF2 CEMIP CFH CFHR3 CGA CGNL1 CHRNA7 CHST11 CHST8 CITED4 CLEC3B CLGN CMTM8 CNTNAP3 CNTNAP3B COL15A1 COL18A1 COL4A3 COL5A2 COL8A1 COX6B2 COXFA4L3 CREM CRYAB CSDC2 CXCL2 CYFIP2 DAAM1 DAPK2 DCN DEPTOR DHRS3 DIPK1A DMBT1 DNHD1 DOCK11 DPYD DPYSL3 DST EML1 EMP1 ENTREP1 EPB41L4A EPHA4 ERBB4 ERRFI1 EVPLL FAM110C FAM111A FAP FBXO32 FGD4 FGF12 FGFBP1 FGFR2 FHIT FHL1 FLVCR2 FMN1 FMOD FNDC1 FOLR1 FRMD4A FRMD5 FRZB FST FYN FZD10 GAGE7 GAREM1 GATA6 GBP1 GBP3 GCA GCNT1 GDA GLIPR1 GP1BB GPRC5A GYG2 HACD4 HEG1 HOOK1 HOXA7 HOXD4 HPGD HS3ST3B1 ICA1 ICAM2 IER3 IGF1 IGF1R IL1R1 IL1RAP IL6 INPP4B INSL4 ITGA11 KANK4 KCNIP3 KCNMB4 KIAA0040 KIRREL3 KLHL1 KRT19 KRT7 LAMB3 LBH LHFPL6 LHX9 LIF LIFR LINGO2 LOXL4 LUM LURAP1L LXN LYPD1 LYRM9 MAOB MAP1LC3A MAPK4 MCF2L MFAP5 MGMT MGP MMP2 MRGPRF MUC16 MVP MYLK2 MYO1B NDNF NGEF NINJ2 NLRC5 NPTX1 NRG1 OLFM1 OSBPL6 P2RY6 PARP9 PCDHA11 PDE2A PDK4 PLAG1 PLBD1 PLCE1 PNMA2 POPDC1 POPDC3 POSTN PPARG PPDPFL PROS1 PSORS1C1 PXYLP1 PYCARD RAB3C RAMP1 RBM24 RBP1 RBP7 RDH10 RGCC RHOV RIMBP3 RSPO3 S100A3 SCG2 SCG5 SERPINB5 SGIP1 SLC12A7 SLC16A6 SLC1A1 SLC22A23 SLC25A27 SLC2A14 SLC2A3 SLC2A5 SLCO4A1 SPINK6 SPOCD1 STARD8 STK38L STMN3 TAFA2 TBX1 TEKT2 TENM2 TIMP3 TIMP4 TLR4 TMEM190 TMEM92 TMOD1 TNIP3 TNNT1 TNS4 TOX TPPP3 TRANK1 TSPOAP1 UACA USH1C VAMP8 WNT1 WNT6 XK ZC4H2 ZNF420 ZSWIM5

Column: 305239.f2.xls-72hrs_FC_3-Unnamed_4
Caption: Click here for additional data file
Genes (38): ACSS2 ACTA2 ACTC1 ADGRG1 AMY1C ANXA8L1 ATOH8 C4BPB CA9 CCDC146 CD82 CEACAM19 CGNL1 CIMAP1C CLDND2 CLIC3 CRYAB CYP26A1 DUSP6 FAP FBN2 FMN1 GDAP1 HMOX1 HSPB7 ID2 ID3 IGF1 INPP4B LAMB3 LAMP3 MYPN PROC SLC16A6 SYTL5 TAFA2 THSD4 TNNC1
